Paper: PMC6231618
Gene lists read by software from the paper's tables and supplementary files (Rummagene). Names were converted to human gene symbols, whatever the organism studied; row order is not kept.

Column: pone.0206726.s002.docx-11-D1
Caption: and improve question wording. We developed and validated aknowledge, attitude and practices (KAP)[13] questionnaire (**S1 Questionnaire**)  Original Questionnaire in Portuguese.(DOCX)  Click here for additional data file
Genes (6): ACKR2 CENPX DIO2 DIO3 MAB21L3 UBA7
